Gene lists read by software from the paper's tables and supplementary files (Rummagene). Names were converted to human gene symbols, whatever the organism studied; row order is not kept.

Genes (156): AKT1S1 ATG4A BCL2L1 MAP2K2 MTMR4 MAP3K7 DDIT4 PTEN EPG5 SNAP29 MTMR3 MAP1LC3B2 MAP1LC3B HMGB1 ITPR1 MRAS UBC EIF2AK3 ATG4D MAPK10 WDR45 RAF1 VMP1 TAX1BP1 EIF2S1 UBA52 WDFY3 ATG2B BECN1 MAPK3 PDPK1 RAB1A MAPK8 MAP2K1 MTOR IGF1R PIK3R4 RAB7B RPS6KB2 VPS11 PIK3CA ZFYVE1 VPS41 NBR1 TANK RAB8A TP53INP2 PIK3R3 GABARAPL2 ATG9A WDR45B KRAS DAPK1 STX7 GABARAPL1 STK11 ATG4C CTSB OPTN ATG14 MAPK9 BCL2 MAPK1 ATG2A ATG10 RAB7A BAD CALCOCO2 EIF2AK4 VPS33A ATG12 HRAS SH3GLB1 IRS1 CTSL PRKCD AKT1 CFLAR ATG13 DAPK2 SMCR8 RRAGA NRAS MTMR14 PIK3CB AKT2 ATG16L2 PIK3C3 RAB33B RPTOR ATG16L1 MAP1LC3A RRAS2 UBB TBK1 PPP2CB PRKAA1 LAMP2 TRAF6 PIK3R2 CTSD ATG9B RPS6KB1 C9orf72 RRAGC ATG5 PLEKHM1 RRAS LAMP1 MLST8 SQSTM1 WDR41 PRKACA SUPT20H VPS39 IRS2 UVRAG AKT3 AMBRA1 RRAGD DEPTOR TSC1 PRKCQ ATG7 WIPI1 VPS16 ATG3 WIPI2 ULK1 VPS18 RPS27A IGBP1 GABARAP GORASP1 GORASP2 PIK3CD BNIP3 NRBF2 ULK2 PIK3R1 TSC2 RB1CC1 RAB39B STX17 CAMKK2 RRAGB PPP2CA VAMP8 YKT6 RHEB PRKACB ERN1 DAPK3 ATG4B BIRC6 HIF1A
Column: mmc3.xls-Autophagy_Genes_expression-Group

Genes (165): BAD RAF1 AKT1S1 PIK3C3 RRAGD RAB7A PDPK1 PIK3R1 HMGB1 ATG2B MAP1LC3C KRAS DDIT4 PPP2CA DAPK1 MAP2K1 PLEKHM1 PPP2CB BCL2L1 BIRC6 EIF2AK3 TRAF6 ATG2A ULK2 CAMKK2 YKT6 ATG13 PRKACA GORASP1 PRKAA2 RPS6KB2 GABARAP DEPTOR VAMP8 RPS27A RPTOR ATG16L1 OPTN ATG4A NRAS RUBCN MTMR3 BNIP3 MAP1LC3B STK11 HRAS PIK3CA MAPK9 ATG3 SMCR8 CTSB MLST8 MAP2K2 HIF1A ULK1 IRS4 BECN2 TSC1 CTSD UVRAG PRKACG AKT3 WIPI2 VPS16 MTMR14 ATG4D IRS2 TP53INP2 AKT2 RAB7B WDR41 SQSTM1 RRAGB BCL2 AMBRA1 MTOR MAPK3 GABARAPL2 MAPK10 STX7 VPS39 ATG12 MTMR4 BECN1 PIK3CB UBC PRKACB ATG14 UBB MAP1LC3B2 VPS11 DAPK2 EIF2AK4 ATG4B ERN1 MAPK1 ZFYVE1 ATG7 LAMP2 NRBF2 RRAGA WIPI1 RAB33B TANK INS PIK3R2 RRAS2 VMP1 MRAS RRAS GORASP2 PIK3CD IRS1 SUPT20H RRAGC EIF2S1 RPS6KB1 ATG4C MAP3K7 TSC2 EPG5 STX17 PIK3R3 PRKCQ CFLAR WDR45B VPS18 ATG101 RAB1A MAP1LC3A PRAP1 RHEB ATG9A PTEN C9orf72 SH3GLB1 LAMP1 RAB8A ATG16L2 RAB39B DAPK3 VPS41 WDFY3 IGBP1 ATG9B CALCOCO2 PRKCD ITPR1 VPS33A TBK1 MAPK8 WDR45 NBR1 ATG5 AKT1 UBA52 PIK3R4 PRKAA1 IGF1R SNAP29 RB1CC1 GABARAPL1 CTSL TAX1BP1 ATG10
Column: mmc5.xlsx-Autophagy_MaxExp_cluster-Gene; mmc6.xlsx-expression_all_clusters-gene_name

Paper: PMC11970383
